Gene lists read by software from the paper's tables and supplementary files (Rummagene). Names were converted to human gene symbols, whatever the organism studied; row order is not kept.

Genes (1407): AARS2, ABCB5, ABCC12, ABCC8, ABCG2, ABI3BP, ABTB3, ACTL7B, ACTR3B, ACVR1B, ACVR1C, ADAM12, ADAM15, ADAM23, ADAM29, ADAM30, ADAMTS13, ADAMTS14, ADAMTS15, ADAMTS16, ADAMTS19, ADAMTS2, ADAMTS20, ADAMTS3, ADAMTS5, ADAMTS9, ADCY4, ADCY5, ADCY8, ADCY9, ADCYAP1R1, ADD2, ADNP, ADORA1, ADPRHL1, AGMO, AGO3, AKAP6, AKNA, AKR1C1, ALDH1L1, ALDH3A1, ALKBH2, ALMS1, ALPK3, AMER3, AMIGO2, AMOT, AMPD1, ANAPC5, ANGEL1, ANGPTL6, ANKFN1, ANKLE2, ANKRD11, ANKRD12, ANO1, ANO2, ANO3, ANO4, ANO5, AOC2, APOA4, APOB, ARB2A, ARFGEF2, ARHGAP20, ARHGAP21, ARHGAP25, ARHGAP31, ARHGAP32, ARHGAP35, ARHGAP44, ARHGAP8, ARHGAP9, ARHGEF1, ARHGEF11, ARHGEF2, ARHGEF26, ARHGEF5, ARID3B, ARID4B, ARID5B, ARPP21, ARSF, ASAP1, ASAP2, ASB17, ASB6, ASH1L, ASIC1, ASPH, ASPM, ASPRV1, ATF6, ATF7IP, ATG2A, ATL2, ATOH1, ATOSA, ATP10A, ATP10B, ATP1A2, ATP1A3, ATP2A3, ATP2B1, ATP2B4, ATP7B, ATP8A1, ATP8B2, ATP9A, ATRN, ATXN1, ATXN2L, AUTS2, AXDND1, AXL, B3GALT2, BBS9, BBX, BCAN, BCAR1, BDKRB2, BEST2, BLTP2, BLTP3A, BMP6, BMPER, BMPR2, BMS1, BNC2, BOD1L1, BPI, BPNT1, BPTF, BRD1, BRPF1, BTBD7, BTNL3, C4BPA, C5, CABIN1, CACNA1E, CACNA1I, CACNA1S, CACNA2D1, CACNB1, CACNB2, CACNG7, CAD, CADM1, CADM2, CADPS, CALB2, CALCOCO1, CALCR, CALHM1, CAMK2D, CAMK2G, CAMK4, CAMKK1, CAMSAP1, CAMSAP3, CAND2, CARD6, CCDC171, CCDC172, CCDC34, CCDC88C, CCER1, CCPG1, CCSER2, CCT8L2, CD180, CD1C, CD1D, CD200R1, CD200R1L, CD226, CD248, CD34, CD40, CD5L, CD86, CD9, CDC42BPG, CDC5L, CDC7, CDH12, CDH19, CDH2, CDH26, CDH4, CDH8, CDHR3, CDK13, CDS1, CDYL, CELF4, CELSR1, CELSR2, CELSR3, CENPC, CENPE, CEP128, CEP152, CEP170, CEP192, CEP290, CEP72, CEP85L, CERS6, CES5A, CFH, CGN, CHD1, CHD5, CHD8, CHRM2, CHRM4, CHRNG, CHUK, CILP, CKMT2, CLASP1, CLCA2, CLCA4, CLCN1, CLCN6, CLCNKB, CLEC14A, CLEC16A, CLEC18B, CLIP4, CLK3, CLPTM1L, CLSTN1, CLVS1, CNGA4, CNGB3, CNNM2, CNNM4, CNOT1, CNOT2, CNPPD1, CNTN3, CNTN4, CNTN5, CNTN6, COBL, COG7, COL11A1, COL14A1, COL15A1, COL16A1, COL17A1, COL18A1, COL19A1, COL1A2, COL21A1, COL22A1, COL25A1, COL4A6, COL5A1, COL5A3, COL6A2, COMP, COPA, CORO7, COX15, CP, CPAP, CPEB1, CPN1, CPS1, CPSF7, CPXM1, CPXM2, CRACDL, CRIM1, CSDE1, CSE1L, CSMD1, CSTF2T, CSTF3, CTH, CTNNA1, CTNNAL1, CTPS2, CTR9, CTSC, CUL2, CUL7, CUL9, CYP11B1, CYP1A2, CYP2A13, CYP2C18, CYP2C19, CYP2C9, CYP4F22, CYP4F3, CYP4Z1, CYSLTR1, CYTH4, CYTIP, DAAM2, DAB2IP, DAW1, DCAF12L1, DCAF4L1, DCAF4L2, DCAF5, DCAF8L1, DCDC1, DCHS2, DCLK3, DDI1, DDN, DDX24, DDX31, DDX41, DDX60, DEFB129, DENND4A, DEPDC5, DHTKD1, DHX29, DHX34, DHX8, DISP1, DLG5, DLGAP2, DLGAP4, DMBT1, DMRT2, DMXL2, DNA2, DNAH10, DNAH2, DNAH3, DNAH5, DNAH7, DNAH9, DNAI1, DNAI7, DNAJC10, DNHD1, DNM1L, DNM3, DNMT1, DNMT3B, DOCK1, DOCK10, DOCK11, DOP1A, DOP1B, DPP8, DPPA2, DPYD, DPYSL2, DRC1, DRC11, DRD2, DSC1, DSC3, DSCAML1, DSG1, DSG2, DSG4, DSN1, DST, DSTYK, DTNB, DTX4, DUOX1, DYNC1H1, DYSF, DZIP3, E2F8, EBF2, ECD, ECE1, EDIL3, EEF2K, EFCAB13, EGR1, EHD3, EHHADH, EIF2AK3, EIF2AK4, EIF5B, ELOVL6, EMILIN2, EML5, ENPP3, ENTPD4, EOMES, EP400, EPB41L3, EPB41L4B, EPB41L5, EPC1, EPG5, EPHA2, EPHA4, EPHB2, EPHX1, EPX, ERMARD, ERN1, ESF1, ESYT2, ETV3L, EVPL, EXOC2, EXOC4, F13A1, F2R, F5, F8, FAF1, FAM120A, FAM120C, FAM124A, FAM135A, FAM13A, FAM171A1, FAM217B, FARP2, FARS2, FBLN1, FBN2, FBN3, FBXL17, FBXO30, FBXO39, FBXO40, FBXW10, FBXW8, FCRL5, FER1L6, FGA, FGB, FGD5, FGF23, FHL5, FIG4, FMN1, FMNL2, FMNL3, FMO2, FN1, FNDC3A, FNDC3B, FNIP2, FOXP2, FPGT-TNNI3K, FRAS1, FRK, FRMD6, FRMD7, FRMPD1, FRMPD4, FRY, FSCB, FSHR, FSIP2, FSTL5, FZD5, FZD7, GAB2, GABBR2, GABRA3, GABRA5, GABRB2, GABRB3, GABRG1, GABRR1, GALNT10, GALNTL5, GALNTL6, GBF1, GBP6, GCK, GFOD1, GGT5, GIGYF2, GIMAP8, GIT2, GJA4, GJC2, GLB1L3, GLG1, GLI3, GLT8D2, GMIP, GNPAT, GOLGA4, GOLGB1, GPALPP1, GPR158, GPR84, GRIA4, GRID2, GRIK1, GRIK2, GRIK3, GRIN1, GRIN2B, GRIN3A, GRIP1, GRK6, GRK7, GRM1, GRM5, GRM8, GTF3C1, GUCY1A2, GYS1, H1-1, HAO1, HAUS6, HCFC1, HCN4, HDAC9, HEATR5B, HECA, HECTD1, HECW1, HELB, HELZ2, HEPACAM2, HERC1, HGF, HIC2, HIPK1, HIPK2, HLTF, HNRNPH3, HRC, HRH2, HRH4, HSPA2, HSPA4L, HSPG2, HTATSF1, HTR1A, HTR1D, HTR2A, HTR2C, HTR5A, HTT, HUWE1, IARS1, IARS2, IBTK, IFI16, IFIT2, IFIT3, IFNA13, IFT88, IGF1R, IGFN1, IKZF3, IL16, IL17RA, IL1RAPL1, IL1RAPL2, IL31RA, ILDR2, ILF2, INPP5F, INPPL1, INSRR, IPO8, IPPK, IQCF2, IQCH, IQGAP1, IRAK2, IRS1, ITFG1, ITGA1, ITGA11, ITGAE, ITGAM, ITGB2, ITGB4, ITGB8, ITGBL1, ITIH2, ITPKB, ITPR1, ITPR3, ITPRIP, ITPRIPL1, IVD, JADE3, JAG1, JMJD1C, JUP, KBTBD6, KBTBD7, KCNA2, KCNA4, KCNA5, KCNA7, KCNB1, KCND3, KCNF1, KCNH2, KCNH4, KCNH7, KCNH8, KCNJ8, KCNK10, KCNK2, KCNK5, KCNK9, KCNQ1, KCNQ3, KCNT1, KCNV1, KCTD16, KDM1A, KDM2A, KDM2B, KDM3A, KDM4B, KDM5B, KIAA0319L, KIAA1210, KIAA1614, KIF18B, KIF1A, KIF1B, KIF20B, KIF21A, KIF21B, KIF24, KIF25, KIF26A, KIF26B, KIF27, KIF2B, KIF2C, KIF3B, KIF7, KLHL21, KLHL3, KLHL4, KNDC1, KRIT1, KRT25, KRT3, KRT33B, KRT36, KRT6C, KRT75, KRT86, KRT9, KRTAP10-4, KSR2, KYNU, L1CAM, L1TD1, L2HGDH, L3MBTL3, L3MBTL4, LAMA3, LAMB1, LAMB4, LAMC1, LAMC3, LARS2, LCE1C, LCE2B, LCOR, LGI1, LGI3, LGR5, LHX9, LIG4, LMTK2, LMX1B, LONP1, LPA, LRIF1, LRIT3, LRP2, LRP4, LRRC15, LRRC4C, LRRC66, LRRC8A, LRRIQ3, LRRK2, LRRN2, LTBP2, LTN1, LY75, LY96, LYST, LZTS1, LZTS2, MAB21L1, MAD1L1, MADD, MAGEA4, MAGEB6, MAGEC1, MAGI2, MAGI3, MAMLD1, MAN2B2, MAOB, MAP3K19, MAP3K5, MAP3K9, MARCHF4, MARK2, MASP1, MAST2, MATN4, MBOAT1, MC3R, MCC, MCF2L, MCHR2, MCL1, MCM3, MCM3AP, MCMDC2, MCTP1, MDC1, MDGA1, MDGA2, MDN1, MED13L, MEFV, MEGF10, MEGF8, MEIS2, METAP2, MFHAS1, MGA, MICAL1, MIDEAS, MIOS, MIP, MMS22L, MMUT, MNDA, MON2, MORC1, MPDZ, MPHOSPH10, MRGPRX1, MRGPRX2, MRGPRX4, MRO, MROH2B, MRTFB, MS4A2, MSH3, MSH4, MTCL2, MTMR12, MTMR2, MTTP, MTUS2, MUC6, MUSK, MX1, MXRA5, MYBPC1, MYBPC2, MYBPC3, MYBPHL, MYF5, MYH10, MYH13, MYH14, MYH7, MYLK, MYLK2, MYO10, MYO15A, MYO18A, MYO18B, MYO1A, MYO5B, MYO6, MYO7A, MYO9A, MYO9B, MYOM3, MYRIP, MYT1, MYT1L, MZT2B, NAA15, NAA25, NAV2, NAV3, NBAS, NBEAL1, NBEAL2, NBPF1, NCOA3, NCOA6, NDST1, NEB, NEDD4, NEGR1, NEK4, NELL1, NELL2, NEO1, NES, NEUROD6, NFASC, NFAT5, NFATC4, NFRKB, NGEF, NLGN3, NLRP10, NLRP12, NLRP13, NLRP14, NLRP2, NLRP3, NLRP4, NLRP7, NLRP9, NMBR, NNT, NOA1, NOL4, NOMO1, NOS1, NOS2, NOTCH3, NOX5, NPAP1, NPHP1, NPHS1, NR4A2, NRP2, NRXN1, NRXN3, NT5C1B, NUP107, NUP133, NUP153, NUP160, NUP188, NUP205, NUP210, NUP210L, NUP43, NWD1, NXPE4, NYAP2, NYNRIN, OC90, OCRL, ODAD2, OLFML2B, OPA1, OPRL1, OR10G8, OR10J1, OR10J5, OR10K1, OR10Q1, OR10R2, OR11H6, OR2A12, OR2C1, OR2D2, OR2J2, OR2T12, OR2T27, OR4A15, OR4A16, OR4C11, OR4K14, OR4K2, OR4L1, OR56A1, OR5AS1, OR5T2, OR5V1, OR6K3, OR7D2, OSBPL6, OTOGL, OTOP1, OTOP2, OTOP3, OTUD4, OVCH1, OXCT1, P4HA1, P4HA3, PABPC3, PABPC5, PADI3, PAK2, PAPPA2, PARD3, PARD3B, PARP10, PARP4, PARP9, PAX6, PCDH11X, PCDH19, PCDHB5, PCDHB6, PCF11, PCMTD2, PDCD11, PDE10A, PDE12, PDE3B, PDE6B, PDILT, PDLIM5, PDS5B, PDZD2, PDZRN3, PDZRN4, PEAK1, PEDS1, PEX2, PEX3, PGK2, PGLYRP3, PHACTR4, PHF20, PHF3, PHIP, PHKA1, PHKB, PHLDB2, PHLPP2, PHRF1, PI4KA, PI4KB, PIGG, PIGO, PIGT, PIK3AP1, PIK3C2A, PIK3C3, PIK3CG, PIK3R5, PIKFYVE, PITRM1, PIWIL1, PIWIL2, PIWIL3, PKDREJ, PKHD1, PKHD1L1, PKN2, PKNOX1, PLA2G4A, PLAA, PLAGL2, PLAT, PLB1, PLBD2, PLCH1, PLCL2, PLCZ1, PLEC, PLEKHA6, PLEKHG1, PLEKHG3, PLEKHG4B, PLOD1, PLXNA1, PLXNA3, PLXND1, PNLDC1, PNLIP, POLN, POLR1A, POLR1C, POLR2B, POLR3A, POLR3B, POM121L12, POMGNT1, POSTN, POU2F2, POU3F4, PPM1E, PPP1R17, PPP1R3A, PPP2R3A, PPP4R4, PRDM5, PRDM9, PREX1, PRICKLE1, PRICKLE2, PRKAA2, PRKAR1B, PRKCQ, PRKD1, PRKG1, PROS1, PROX1, PRPF8, PRRC2B, PRRC2C, PRSS58, PSD2, PSG1, PSG2, PSG8, PSPC1, PTGFRN, PTGIS, PTK2, PTPN3, PTPN4, PTPN5, PTPN7, PTPRE, PTPRG, PTPRH, PTPRM, PTPRO, PTPRS, PUM2, PUS10, PUS7L, PXDN, PYHIN1, QRICH1, QSER1, RAB3GAP2, RABGAP1L, RAD51AP2, RAI1, RALGAPA2, RAPGEF1, RAPGEF4, RASGRF1, RASGRP4, RASL12, RBBP6, RBFOX1, RBL1, RBM27, RFC1, RGPD4, RGS12, RHPN2, RIGI, RIPK1, RNF139, RNF17, RO60, ROBO1, ROR1, RPS6KA5, RPTOR, RRBP1, RREB1, RRP12, RSF1, RSPH6A, SAFB, SAGE1, SALL1, SALL3, SARDH, SASH1, SATB2, SAXO6, SBF1, SBNO1, SCAF1, SCAF8, SCEL, SCIN, SCLT1, SCN11A, SCN3A, SCN4A, SCN5A, SCUBE1, SDK2, SEC23A, SEC23B, SEC24B, SELP, SEMA3D, SEMA3E, SEMA3G, SEMA5A, SEMA6B, SENP6, SENP7, SERPINA10, SERPINA4, SERPINE2, SETD1A, SETX, SEZ6L2, SFMBT1, SGCD, SI, SIAE, SIAH3, SIK2, SIK3, SIM1, SIPA1L1, SIPA1L3, SIRT1, SKIDA1, SLAMF6, SLC10A2, SLC12A5, SLC12A8, SLC25A12, SLC25A23, SLC2A9, SLC35F3, SLC38A1, SLC38A4, SLC39A12, SLC44A5, SLC45A1, SLC45A2, SLC45A4, SLC4A4, SLC4A7, SLC4A8, SLC5A12, SLC5A7, SLC8A1, SLC8A3, SLC9C1, SLCO1B1, SLCO5A1, SLCO6A1, SLFN5, SLIT2, SLITRK1, SLITRK2, SLITRK4, SMARCA2, SMC6, SMG7, SNTG1, SNX25, SNX4, SORCS3, SOS1, SOX6, SP1, SP140L, SP3, SPAG17, SPAG9, SPARC, SPECC1L, SPICE1, SPMAP2, SPTAN1, SPTBN2, SPTBN4, STAMBP, STAMBPL1, STARD8, STK24, STK4, STOX2, STXBP5L, SULF1, SUSD4, SV2A, SVEP1, SWAP70, SWT1, SYBU, SYCP2, SYNPO2, SYT9, SZT2, TAAR6, TACC2, TACR3, TAF3, TAF5L, TANC1, TAOK1, TAOK2, TARS1, TASOR2, TBC1D14, TBC1D32, TBC1D4, TBC1D5, TBCCD1, TBX15, TBX18, TBX5, TECTA, TEK, TENM3, TEP1, TET3, TEX11, TEX14, TEX15, TFAP2D, TFDP1, TG, TGFBR1, TGFBRAP1, THEMIS, THSD1, THSD4, THSD7A, THSD7B, TIAM1, TINAG, TJP2, TKTL2, TLE1, TLE3, TLK1, TLL1, TLN1, TLN2, TLR5, TLR8, TMEM200A, TMEM87B, TMPRSS15, TMPRSS7, TNFRSF11B, TNFRSF21, TNFRSF8, TNKS2, TNN, TNPO3, TNR, TNRC6B, TNS1, TNS3, TOPBP1, TOR1AIP2, TOX2, TOX3, TPO, TRAK1, TRAK2, TRAPPC9, TRDMT1, TRDN, TRIM36, TRIM4, TRIM51, TRIM71, TRIM9, TRIP12, TRPC3, TRPC4, TRPC4AP, TRPC5, TRPC6, TRPC7, TRPM2, TRPM4, TRPM5, TRPM6, TRPS1, TRPV4, TSGA10, TSHZ3, TSPEAR, TTBK2, TTC3, TUB, TUBB3, TUBGCP3, TYK2, UACA, UBAP2, UBE3B, UBE3C, UBN2, UBR4, UGGT1, UGT2B15, UNC13A, UNC13D, UNC5B, UNC5D, UNC79, UNC80, UPF2, URB2, USH2A, USP12, USP15, USP19, USP31, USP33, USP37, USP7, UTRN, VAV2, VAV3, VCAM1, VCAN, VCP, VIT, VPS13A, VPS13B, VPS13C, VPS41, VRTN, VWA3A, VWA5A, VWA8, WDR59, WDR7, WDR72, WNT9A, WSCD1, XDH, XIRP1, XKR3, XPNPEP2, XPO4, XRCC6, YEATS2, YME1L1, YTHDF1, ZBTB2, ZBTB20, ZBTB44, ZC3H13, ZC3H18, ZDBF2, ZEB2, ZFAT, ZFP3, ZFYVE26, ZFYVE27, ZHX2, ZKSCAN5, ZMIZ1, ZNF101, ZNF106, ZNF160, ZNF182, ZNF184, ZNF214, ZNF223, ZNF233, ZNF28, ZNF281, ZNF326, ZNF335, ZNF33A, ZNF34, ZNF365, ZNF398, ZNF407, ZNF423, ZNF438, ZNF528, ZNF536, ZNF568, ZNF572, ZNF592, ZNF599, ZNF615, ZNF630, ZNF648, ZNF676, ZNF679, ZNF716, ZNF77, ZNF777, ZNF793, ZNF804A, ZNF804B, ZNF831, ZNF98, ZNFX1, ZPBP2, ZSWIM4
Column: pone.0242780.s003.xlsx-Complete_Full_enrichment_candidate_genes_noncosmic_8Oct-gene_affected
Caption: (COSMIC), with some already known to be drivers in breast, ovarian and/or prostate cancers (**S1 Table**)  Differential gene expression analysis results and annotations.Showing the effect of our selected candidate genes on the over-expression and under-expression of genes in each dataset, reported as the proportion of the total number of genes whose gene expression levels get altered when the specified gene is mutated.(XLSX)  Click here for additional data file

Paper: PMC7685479
